Gene lists read by software from the paper's tables and supplementary files (Rummagene). Names were converted to human gene symbols, whatever the organism studied; row order is not kept.

Genes (13): ABL1 ABL2 AKT1 FGR LCK MAPK1 MAPK10 MAPK3 MAPKAPK5 NLK PIM2 PTK2 RET
Column: jm6c01461_si_001.pdf-3-Unnamed_0

Genes (14): ABL1 ABL2 AKT1 FGR LCK MAPK1 MAPK10 MAPK13 MAPK3 MAPKAPK5 NLK PIM2 PTK2 RET
Column: jm6c01461_si_001.pdf-4-Kinase_Name

Paper: PMC13528200
